Gene lists read by software from the paper's tables and supplementary files (Rummagene). Names were converted to human gene symbols, whatever the organism studied; row order is not kept.

Genes (201): AHR, ALX1, AR, ARNT, ASH2L, ATF3, ATF6, BACH1, BACH2, BPTF, CCND1, CDC5L, CDX2, CEBPA, CEBPB, CEBPD, CEBPG, CHD1, CIITA, CLOCK, CRX, CUX1, CYP26A1, DBP, DDIT3, DMRT1, E2F1, E2F7, EED, EGR1, EGR2, ELF5, ELK1, EOMES, EP300, ESR1, ESR2, ESRRA, ETS1, ETS2, ETV7, EWSR1, FOXA1, FOXA2, FOXD1, FOXD3, FOXF2, FOXJ1, FOXJ2, FOXM1, FOXO1, FOXO3, FOXO4, FOXP2, GATA1, GATA2, GATA3, GATA4, GBX2, GFI1, GFI1B, GTF2A2, GTF3A, HAND1, HIF1A, HLF, HMGA1, HNF1A, HNF4A, HOXA4, HOXB4, HOXD13, IKZF1, IRF7, JUN, KAT2B, KDM5B, KLF1, LEF1, LHX3, LMO2, MAF, MAFG, MAZ, MECOM, MEF2A, MEIS1, MITF, MSX1, MTF1, MTF2, MYB, MYBL2, MYOG, NACC1, NANOG, NF1, NFE2L2, NFIB, NFIL3, NHLH1, NKX2-1, NR0B1, NR1H3, NR1H4, NR1I2, NR2F2, NR3C1, NR6A1, NUCKS1, OLIG2, ONECUT1, OR5I1, PAX2, PAX3, PAX4, PAX6, PAX8, PDX1, PGR, PHC1, PITX2, POU1F1, POU2F1, POU3F1, POU3F2, POU5F1, POU6F1, PPARA, PPARD, PPARG, PRDM14, PRDM16, PRDM5, PRRX2, PTF1A, RB1, RBPJ, RCOR3, RELA, REPIN1, RNF2, RORA, RREB1, RUNX2, RXRA, RXRB, SALL1, SALL4, SCLY, SMAD1, SMAD2, SMAD3, SMAD4, SMARCA4, SOX11, SOX17, SOX5, SOX9, SP3, SPZ1, SREBF1, SRF, SRY, STAT1, STAT3, STAT4, STAT5A, STAT6, TAL1, TBP, TBX3, TCF12, TCF3, TCF4, TCF7L2, TEAD1, TEAD4, TEF, TFAP2A, TFAP2C, TFAP4, TFDP1, TFDP2, TP53, TP63, TRAF4, TRIM28, UBP1, VSX1, WT1, YAP1, YY1, ZBTB14, ZBTB18, ZEB1, ZHX2, ZIC2, ZIC3, ZNF217, ZNF281
Column: Table_1.xlsx-Table_S5-Unnamed_1
Caption: Cell Sorting (FACS) or magnetic bead separation as detailed in Supplemental Methods (see also **Supplemental Table S1**)  Click here for additional data file

Paper: PMC8126652
